Gene lists read by software from the paper's tables and supplementary files (Rummagene). Names were converted to human gene symbols, whatever the organism studied; row order is not kept.

Genes (41): APOB, ATM, ATXN1, BACE1, BBS1, BCL2L1, BRCA1, BRCA2, CD40, CDKN1A, CFTR, CLCN1, COL7A1, CYP11A1, DMD, DYSF, ELP1, F7, F9, FANCC, FGB, FKTN, GHR, HBB, ISCU, LMNA, MAPT, MLC1, MMUT, MSTN, NF1, NPC1, PCCA, PCCB, PMM2, PTS, RHO, SMN2, TMPRSS2, TNFRSF1B, USH1C
Column: v1.xml-TABLE_1-Human_Target_Gene

Paper: PMC3631270
